Gene lists read by software from the paper's tables and supplementary files (Rummagene). Names were converted to human gene symbols, whatever the organism studied; row order is not kept.

Genes (116): SLC3A2, CNOT12, CNOT10, PRKDC, DDB1, CKAP5, PSMD2, CNOT7, XRCC6, TUFM, LMNA, CNOT8, CNOT1, CCT3, CMBL, CAPZB, TAB2, TUBA1B, FUS, COPB1, TRIM21, COPB2, PFKFB3, DDX3X, GTF2I, RUVBL1, EPRS1, EIF3M, FLNA, MAT2A, PSMA4, PUF60, ROCK1, EIF3G, PRPF31, TUBA1C, EIF3L, TNRC6B, WDR77, TCP1, PSMA6, RAVER1, EEF1G, MYH9, SPINDOC, NT5C2, CNOT6, LMO7, KCTD2, CAD, PSMD1, WARS1, RBM6, KCTD5, IPO8, COPE, PSMC1, COPA, CAPZA1, EIF3F, FASN, RUVBL2, HSD17B10, PPM1B, HUWE1, CNOT11, KRT18, CCT4, SFPQ, CNOT2, EIF3I, NONO, CNOT3, CCT7, RPS8, TRMT10C, ACAP2, PFKFB2, OTUD4, RPS3, PSMD14, EEF1D, TRIM28, PSMC4, OBI1, SNRNP200, PRMT5, STK38, HSP90AB1, MAP4, VARS1, PSMC2, ZYX, TAB3, KIF11, RACK1, CCT8, PSMA2, PSMD3, XRCC5, STK38L, CNOT6L, USP15, EIF3D, HNRNPH1, CCT6A, CNOT9, DHX38, EIF3E, CLNS1A, IVNS1ABP, PSMC5, JAK1, ALYREF, EIF4B, RPS3A
Column: 41467_2021_27471_MOESM9_ESM.xlsx-Fig_1b-Gene_names

Genes (1809): MSANTD4, ZNF302, BICDL1, SETD5, ZFYVE28, DOK1, H2BC21, GEMIN6, MOB3A, DBF4, RHEBL1, ZNF280C, BIN3, TRAM2, FAM43A, DNAJC5, KLHL26, GINS3, PEX14, TGIF1, TOLLIP, JDP2, KLHL11, USP43, H3C13, MAP3K14, LRIF1, RTN4RL1, ZNF606, THAP3, THAP7, TRIB3, RNF103, VCPIP1, PGBD2, CEBPD, PDIK1L, ANKZF1, PLPP6, TBP, ZNF566, ZNF792, TNFAIP8, ALG2, TAF6L, TSKU, TGIF2, CDC42EP4, ATOH8, ZNF587, TOP3A, LYSMD4, INTS5, RNF34, ACVR1B, MRPS30, HS6ST1, SIX4, H1-5, MTERF4, RBM12B, EPOR, CBLL1, NKRF, ZNF44, GATA2, ARID4B, JPH2, H3C4, PDCD2L, FAM50B, MRPL44, HRCT1, IFFO2, CHD7, RRP1, STOX2, NEU3, H2AC21, UNK, ZFP14, SDE2, METTL2B, KLHL21, ZNF764, ZNF497, PATZ1, TOMM40L, CHD8, KCTD6, HOXA11, KDM5B, ZNHIT2, DUSP4, UTP3, ERG, TMEM186, DNAJB4, STX5, FAAP24, TUSC2, MTRFR, POLR3A, NANP, FLCN, SKIDA1, GDPGP1, GID4, GMEB1, ZNF629, NIF3L1, KDM8, RAB9A, HMGXB4, RFWD3, CENPO, ABT1, POLR3H, ZNF304, ZBTB1, BCL2L11, KIAA1671, PHF13, SACK1G, RETREG3, NUP50, ZFP64, ANKRD11, C8orf58, WDR5B, CTCF, TYW2, DUSP16, NDC80, PDE10A, ZNF441, ZNF443, WDR89, MOB2, PLAG1, PPP1R26, E2F2, MAML3, NKIRAS1, EPC1, CIRSR, JRK, DDX28, MT-ND1, CENPB, ZNF678, ZFP1, GPANK1, ZUP1, TNFRSF10A, H2AC4, TXNIP, MAP3K1, H4C9, GJA5, CEBPA, KLF4, CDKN2B, ZBTB25, WDR24, MFAP3L, TMEM37, KCNN4, SART3, TRIM68, LYSMD1, PDGFA, RAB20, COG8, ZFTRAF1, ZNF416, ZMYM1, SAYSD1, DUSP10, MON1A, SMAD7, PRX, HRH1, NDE1, PWWP2B, H2AX, AKAP10, ZNF584, FOXO1, RNF122, EIF5, PRDM1, ZBTB5, TRMO, SERTAD2, HASPIN, KAT14, ZNF616, DBP, PUS3, RNF220, MTG2, RANBP6, THAP12, PRDM10, CCDC85B, RSBN1L, SURF6, PDP1, ZNF543, ZIC5, GATA6, AEN, POLL, ABRAXAS2, ZNF875, TNRC6A, PUS1, DNAJB1, ZNF263, PAX9, DOHH, RNF31, PBX2, SH3TC1, PLEKHF1, ZNF181, DEXI, KCTD20, SLC45A4, LNX2, OTUD1, IGF2BP1, ZNF283, CANT1, ZDHHC7, PRUNE1, GZF1, CDKN2AIP, H3C1, B9D2, DIPK2A, OBI1, GPAT4, YARS2, MRTFA, ZNF586, IWS1, PRR3, TRAF3IP2, MMP24, COL27A1, ZBTB2, ETFBKMT, DUSP6, MED22, MTHFSD, WDR37, SH3BP5L, NOP16, ALKBH2, ST3GAL2, TRIM65, NACC2, RRS1, GET4, CLDN23, MNX1, RBM4B, SLC1A4, INTS6, AP5B1, TFAP2C, POLG2, ZNF445, KEAP1, AP4B1, TMEM115, H4C3, PIK3R3, SYNC, ZNF320, FIGNL1, SCAF8, BCOR, METTL1, NFKBIE, TNFRSF1A, BRD8, ZNF777, HOXA5, ZNF277, SOX4, KANK1, MARCHF7, TNFRSF12A, TYSND1, SEMA6D, ZBED8L, ZNF449, PHLPP2, WDR53, SLC38A2, HYAL2, ZSCAN25, KCTD1, MICAL3, EXOSC4, GFOD2, BCL10, EIF4ENIF1, SMAD6, KBTBD2, UTP25, ENO1, CRB1, ALKBH4, TEDC1, ETAA1, ZBTB40, STX11, DPH1, ZNF550, TIPE1, GMEB2, ZNF689, ZNF559, PTCD1, SDHAF2, TOR2A, NUAK2, FAM220A, MKNK2, MED17, NUAK1, ZNF510, ZNF774, GORAB, BRD1, BOK, ZNF316, MTERF2, ZNF691, ZNF280B, TMEM223, DEDD2, MCPH1, POLD3, TRIM26, ZNF45, SLC52A2, MCIDAS, SALL4, MBD4, VPS37B, GCC1, FNIP1, TCF20, PHAX, ZNF227, ZEB2, ZNF398, PHF20, DCLRE1B, HAUS8, LRFN4, ZSCAN21, ZNF613, STC2, TRIM56, MTHFR, GTF2IRD1, MINPP1, C14orf93, PYGO2, ZNF440, HOXC11, RNF113A, ZNF687, RASL11A, P3H4, FSAF1, EVA1C, ZKSCAN5, ZNF350, CHST3, MOGS, PLEKHG3, TLCD1, NXT1, ISG20L2, ZBTB22, IL17RA, ZNF250, PMM2, ZCCHC3, LRSAM1, MRPL34, UBTD2, PPP1R8, LRIG3, RBBP6, RXRA, PLEKHO2, ZNF331, HIVEP1, MEIS1, KDM6A, TMEM70, BCAR3, CDKN2C, VPS18, TAF5L, RUBCN, FOXK2, MPHOSPH10, ZNF394, VEGFA, HPS6, RWDD2A, TLE4, CNOT2, DUSP14, TFEB, ZXDA, RGS2, INO80, ZNF333, DNAAF2, TOR4A, PPP1R18, ZNF324, SLC19A2, ZNF7, LRATD2, SH3RF2, KDM4D, RNF19A, BBS12, LMTK1, IL4R, BTN3A3, ZNF552, ROR2, HOXB7, VPS37C, FRG1, LUZP1, HOMEZ, MNT, H2AC13, RBM48, ZNF746, MT-ND3, IST1, CCDC174, PLEKHM1, SPHK2, CDCA4, UFSP1, CAMKK1, GNB1L, ZNF217, SEC22A, TSHZ1, EIF1AD, FAM78A, SEMA4C, RDH13, H3C2, FAM53B, H2AC16, MIER2, GOSR1, EID2, DUS2, PRAG1, ZFYVE26, HJURP, H1-2, TRIM38, ZNF28, BAMBI, NUP62, ZNF35, ZNF526, H2BC11, ZBTB39, FBXO5, SIPA1L2, UBE2J2, MAGEF1, SMYD5, GPATCH1, MRM2, SLC1A5, ZSCAN31, CBX2, ZFP30, ETS2, ZMYM6, ABL1, AMMECR1L, ZNF581, FAM217B, ZNF791, H2AC17, TSC22D2, ATG101, CACNB2, ZNF697, ZNF714, HSPBAP1, ZBTB4, DISP1, SUOX, MICB, KMT5B, POLR1D, LEMD3, SPATA2, PRMT2IP, ARMC7, CLBA1, TTI1, C14orf119, TTLL11, HSPA1B, CYP2R1, TUT1, HES7, ACKR3, ZHX3, ZNF771, ZNF136, NOAZFP, ZSCAN22, PHETA2, SACK1B, LONRF1, ZSWIM6, RAI1, IRS2, ZNF684, KIAA0513, TP53RK, CSRNP2, CLK1, BCL2, ZNF74, TLR4, TRPM2, AVPI1, C12orf60, NSMCE3, ZNF230, FEM1A, XBP1, BOLA1, CNOT12, NR2F6, MACIR, ACTRT3, MSL2, KIFC1, FBXL5, SMAD1, DHX32, TRMT10C, NAA30, ZNF710, TBX3, FZD10, UBIAD1, TRIM16, MT-ATP8, VAV3, ZNF200, PTGER4, ZNF17, ZNF619, HIRIP3, ZNF225, POFUT4, ZNF133, ARFGAP1, MSX1, MUL1, ZNF341, SYBU, ZNF71, FEM1C, NNMT, CDC42EP2, ZBTB3, RUNX1, URGCP, NRBF2, ITPRIP, TADA2B, SH2D4A, ZNF18, ARHGEF5, ZBED5, MRPS17, FZD5, TEFM, ZNF138, UBASH3B, HAUS6, TUFT1, ZNF266, ZNF518A, VEZF1, BAHD1, ARID5A, C2orf69, BCL7A, FOXF2, KIF18A, CDC42SE1, MED7, ZNF800, LSM8, IRF2, ZNF696, LDLRAP1, RNF139, PELO, BRF1, RABIF, ZNF653, SNX21, TIGD6, HBP1, USP38, TRIML2, PIP4P1, METTL18, NPAT, ZBTB26, MCAT, HAPSTR1, CXXC5, ZNF100, DOLPP1, ZNF500, EXOSC3, CBR3, CLP1, ARL4A, RGS9BP, PPP4R3A, DPF2, CCDC137, GRWD1, PCDH9, ZNF784, MTMR12, ACVR2A, SSH1, RAB35, ESS2, USPL1, ZBTB8A, CYREN, ZNF888, HOXA13, DNAJC16, ZNF837, NRDE2, CEBPG, MSANTD2, MTCL1, GGA3, ASF1A, CTU1, JMJD1C, RNF4, SSH2, WDR82, CCDC186, MIER3, RASA2, ZNF572, ZNF19, IFRD1, CITED4, NOS1AP, ZNF821, TRPS1, DGAT2, ZNF70, BLCAP, CEMIP2, MED9, MYC, EED, SLC25A37, ZNF823, DLX1, PPP1R3D, SCNM1, KNOP1, ITPKC, SOX13, GPN2, KCNK5, TBC1D20, FADD, HIC2, PLAGL2, CDCA2, ZNF668, CD83, ERCC6L, SUV39H1, TAB1, H4C5, ZNF805, SLC35C1, CYBC1, BRPF1, MTF2, ZNF10, REL, ZBTB48, SIAH2, EGFLAM, SGF29, PLD6, H2AC15, STARD13, ZNF561, HRK, FJX1, FRMD4B, PIAS1, PARD6B, BNC2, ARL4D, ZNF496, URB2, ZNF211, ZFPM1, GPER1, FANCF, S1PR2, ZNF180, ZNF579, TXNDC11, COIL, ZFP62, RBM38, PIGBOS1, IPPK, ZBTB21, RSRC2, TM4SF1, PDE4DIP, PTPN3, MTPAP, ZNF107, TARBP2, ZNF212, YTHDF2, SNRNP35, ZNF92, HSPA1L, SACK1D, ZNF776, ZNF420, C17orf67, SP4, ZNF627, STX3, FGD4, ZKSCAN3, ZNF576, FDXACB1, GIGYF2, DBR1, ZNF770, ZSCAN20, SPOP, B3GNT2, PEX12, FASTKD3, STK40, TENT5B, H4C8, YTHDF1, KLF5, PSRC1, SLC16A9, ZNF12, SNIP1, GLI2, ZNF165, ZNF419, OGFR, CYB561D1, ZKSCAN2, FZR1, ZNF554, SMURF1, SUFU, CDAN1, TRIM2, NOP2, H2BC9, ZNF274, ZNF717, SNRK, ZNF644, NFE2, OXSM, FBXO10, ST14, DSTYK, TEF, ZNFX1, NAIF1, C6orf47, ARID5B, RNF145, IRX3, BRD2, ZNF324B, RIOK2, SPSB1, ZMIZ1, AKAP8, RALGDS, TOB2, NUP42, TRIM27, E2F8, SDF2L1, WDR33, TEX19, ZNF766, FRMD8, ADO, KCTD11, ZBTB11, ZNF775, UBC, POP7, C1orf159, ADNP2, ARID3A, ZNF48, TBC1D12, BMP2, XYLT2, ZNF267, NSUN5, H2AC12, GRB7, IRF2BP1, E2F3, EFNA4, KTI12, ZNF544, RIPK1, SLC11A2, RBM15B, RDH14, METTL23, FOXA1, ARL14EP, KLF11, RAD1, KBTBD6, MCL1, ZNF556, TRAF6, TENT5A, NFIL3, PER1, IP6K1, IP6K2, GAS1, TEAD4, RHOB, FAM193A, C12orf43, CLK4, TLE3, FBXO42, PAX6, CPSF7, H2BC5, ZNF197, ZNF597, MYNN, TRIM32, ZNF184, H1-4, FAM53C, MEX3A, ZNF551, FBXO34, IQCC, ZNF831, CCDC107, RPP14, CTDP1, HOXC13, FBXO43, RPUSD2, PIAS4, ZNF2, MID1IP1, MED18, FZD1, RAP2B, TLK2, FOXJ3, LIPH, ZNF700, DCUN1D3, TECPR2, MEPCE, ZNF786, RSBN1, GPBP1, NCBP2AS2, TJAP1, NDUFV3, PYCR3, ANKRD49, SIRAL2, ZMYND8, NUFIP1, ASB7, ZNF160, ZNF292, SS18L2, ZFX, PROB1, TBC1D30, NOCT, N4BP3, GCNT3, GIN1, SLC25A29, SMYD4, TRIM4, CDR2, GEMIN7, TIMM10, MRPL46, ERF, TMEM185B, POLR1C, MGAT1, SLC25A25, ASTE1, DYRK1A, DEPDC5, BUD13, ZCCHC8, STARD8, LRRC8E, SLC66A1, ASB1, H2AC8, C19orf47, ZSCAN26, DEPDC7, RASSF7, MTRES1, ZNF14, ADORA1, UTP15, MIOS, MEOX1, FOXP1, SIAH1, ARID1A, NRARP, LHFPL2, PDCD7, CEBPB, NGDN, PPP1R37, REXO4, LRRC8D, FBXO31, ZNF174, COASY, POLR1G, WDCP, SFMBT1, ORAI1, MB21D2, COA7, CCNT1, BLOC1S4, ZC3H10, COMMD5, POLR1B, OFD1, H2BC14, ZNF787, ZNF468, SESN2, BIRC3, WDR43, H2BC13, ELF3, ZNF675, AASDH, TADA1, FAM110B, FHL3, RCL1, PIM3, CHAMP1, KCNJ2, TRMT2A, POGK, TCEANC, MFAP1, NFXL1, H2AC20, ZNF148, TRIM11, NR4A1, STK35, ZNF317, MARS2, TWNK, DUSP11, MED6, LIN52, TET2, FRAT2, MATCAP2, GRPEL2, NFX1, DNAJB5, MRFAP1L1, TTC9C, ZNF672, PIGM, ZNF747, TNFAIP3, HARBI1, ZNF8, BICRAL, PNRC2, UBALD1, ZNF431, EOLA2, PEX11B, SYS1, S1PR5, MIEF1, FLAD1, GPRC5C, RNF121, SPRY2, ZNF670, SRSF8, MED26, NOP56, MRPS12, AMD1, MARCHF9, EFNB1, ZFAND5, STK17B, FOSL2, AKAP8L, ZNF232, TRIM21, OSR2, RNF216, SPRTN, RPP25L, ECE2, PPM1D, RAB30, CHMP6, TPRN, PHF12, SH3RF3, DGCR2, INKA2, TRAF4, ZBED4, ZNF140, ZNF707, CSNK1G1, LENG1, SLC20A1, AIMP2, CEBPZ, ZBTB24, YJU2, FAM13A, KLF3, RHOV, GAREM1, E2F6, KCNJ12, MSL1, ZBTB7B, EXOC8, CCDC102A, LPCAT1, NIFK, NCK1, CITED2, SOCS6, RNF111, MLH3, JAGN1, TIFA, PDGFB, C15orf40, MGAT2, ZNF622, RAB11FIP5, MAT2A, DAXX, SIX2, C5orf34, UBOX5, MAST4, ZNF268, DOLK, ZNF134, TSSC4, STK38, OSGIN1, SLC35E4, ZNF484, DNAJC14, DTX4, TEX10, TRAF2, TRMT44, TSC22D1, GPR176, VANGL1, PLK2, STIL, ZNF836, ZBTB42, BRF2, GTF2E1, TAF5, ZNF503, TMEM138, RGMB, ZNF527, HOXD9, CMTR2, CUZD1, FICD, HOXB6, KMT5C, ZNF814, NUDT18, MBLAC1, RNF168, EFNA3, HINFP, SLC61A1, SPATA2L, KLHL22, MT-ND2, PHRF1, ASB13, FBXO33, SENP8, CCN1, HSPA8, SHROOM1, DCBLD1, TUBB4B, ALKBH1, C15orf62, NUDT16, CACTIN, ZNF264, WEE1, SAP30, DUSP7, FZD4, PPP1R15B, TRIM13, H2BC12, CBX4, MIEF2, CENPC, FOXO3, SNPH, CHSY1, ADAT3, SYNJ2, ZNF436, ZNF628, ATXN7L3, ZNF565, ZNF319, VCPKMT, CCNO, CDKN1B, PPRC1, KICS2, PHLDA1, ABCA1, ZC3H18, DAB2IP, EDN1, CPTP, PABIR1, ZIC2, DDX20, SH3RF1, UQCC4, TRMT5, TBC1D24, ZNF41, ZSCAN29, ZNF155, FEM1B, PRMT6, ZNF101, ZC3H4, TNRC6C, RAPGEF6, LHX4, ABHD17B, FAM53A, QTRT2, CAPN15, ZNF623, RAPGEF2, MOCS3, MAD2L1BP, TENT5C, TSLIG2, PLCL2, ZNF768, MAVS, EGLN2, DTX2, ZNF830, ASXL1, C18orf21, FKBPL, DUSP8, SCAF4, TMEM79, TMEM41A, C9orf85, KIAA2013, RNF25, PXDC1, PROSER2, CCDC85C, ZNF473, SAP30BP, ABTB2, KAT6A, SCYL3, ZNF782, LIPT2, MRPL17, CDC25A, HAUS3, BET1L, ZMYM5, PHLDB1, AP5S1, SMG6, SWSAP1, TBCC, ID3, BCL3, BAG2, RBM5, DTWD1, THAP11, PAQR4, GPATCH2, SCO2, PI4K2A, RRP8, JMJD4, UBB, ELF2, ZFP82, KDM2A, FEN1, FLVCR2, ATXN7L2, NCOA5, C11orf86, CWC22, ZNF569, ZNF275, RESF1, TLX3, CDK13, PPFIBP2, PWWP2A, TMEM60, PDE7B, PLEKHF2, AJUBA, PAFAH2, OTX1, ZNF26, UQCC3, NSMF, ZNF624, NPY4R, VCF1, OXLD1, NR2C2AP, SFT2D3, DYRK2, CDCA8, KBTBD4, RASSF9, MRPS18A, KBTBD8, ZNF639, KSR1, TUSC1, TICAM1, BTG2, CD2BP2, DMRTA1, ZNF799, PDE7A, TAOK2, MALSU1, TOE1, PALMD, ARRDC2, WNT3, TBC1D25, WTAP, ZNF841, HROB, ARHGAP21, CXCR4, PLEKHG1, ZNF646, METRNL, ZNF260, SIN3A, IMP3, TMEM44, MPLKIP, THUMPD1, JADE1, CTTNBP2NL, ZNF222, JADE2, RBM15, TMEM51, CCDC127, H2BC15, ADAMTS1, H2BC18, NABP1, HOXC9, SHB, HDHD3, TTPAL, TMEM11, CKS2, RLF, FBXL19, ZNF408, SPSB2, PYM1, TMEM131L, SKIL, NET1, CCDC51, CCNF, MECOM, ZBTB14, ARHGEF10L, ZNF891, DOP1A, KLHL15, AMBRA1, MEIS2, ELF1, MED11, EIF2AK3, METTL16, BRD10, PRR5, GTF2B, C1orf74, ZNF24, ZBTB45, HTRA3, ZNF772, PDP2, ZNF557, ARMC5, ZBTB6, CDPF1, SIRT7, NFKBIL1, NBPF1, PGBD1, DLX2, FBXL18, BAG5, BCDIN3D, ZNF507, RIOX1, C17orf58, C1orf226, NEDD9, PDE4D, C3orf38, PRMT9, ASPNAT, JUND, ELAC1, CCNE1, TIMM22, RUNDC1, FOXE1, TIGD2, BLOC1S3, ZNF614, ZNF426, H2AC11, TIMM8A, MRPL50, ZNF736, ZSWIM3, FBXO30, ZNF593, SLX4IP, JRKL, CENPL, BORCS6, GPATCH3, USP42, PDE4B, ING1, ZSWIM1, ZGPAT, PRKAB1, ZNF383, RNF169, DNAJC27, PIGC, RBMXL1, H3C8, PPARGC1B, MRPL15, SMUG1, ABHD13, SLC16A6, ADAMTS15, C19orf44, TIGD5, ZNF282, ZNF558, ALPK2, SNAP47, NRIP1, FAM110C, MAML2, KCTD2, PAPOLG, C19orf25, MTMR3, DNAJC28, RNF19B, CCDC71, MIDN, KCTD21, ZXDB, AUNIP, PTCH2, SLFN12, MRPL36, ZNF121, HPDL, EPOP, POGZ, CHST15, TNFSF9, DAPK3, H2AC25, MTNAP1, LYPD3, PPAN, ZNF202, HEXIM2, H2AC6, WDR20, BDNF, OSER1, KIF18B, GPR157, ZNF780A, LRR1, AHDC1, PCF11, IFNAR2, FAM111B, NUP153, SYT12, N4BP2L2, CNEP1R1, SFN, CWC25, REV1, AAR2, PTRH2, SDHAF1, NME6, RGS3, LRFN1, ZNF778, POLH, TFAP2A, ZSCAN16, ZNF583, IRX5, TTI2, MTFR2, SLX4, CCDC12, GEMIN4, USP6NL, BORA, CACFD1, CCDC71L, SGMS1, ZNF703, SOX12, B3GALT6, LRRC61, C5AR2, PHLDA3, H3C7, TICRR, SIX1, ZSCAN32, SPATA13, BTG1, TMEM177, MIDEAS, ZNF485, ZNF574, ZNF845, MBP, ZRSR2, FASTKD5, POC5, LENG9, THEM6, SETMAR, TINCR, GOLPH3, ZNF329, KRI1, ZMYND19, P2RY11, RAB40C, RPRM, ZNF765, KATNA1, GPR37, PHF23, TMEM102, NHSL1, ZNF780B, ZNF322, ZNF254, MLYCD, ELL, ZNF749, LDLR, H3C10, CRKL, ASB6, TGFBR3, H4C11, RND3, CYTH1, WNT9A, RARA, ATXN7L3B, TRIM47, ZBTB43, ZNRF3, KLHL9, TM2D2, NRF1, FANCM, H2BC26, LCMT2, NKAPD1, C8orf76, ZNF3, ZNF594, SLC10A3, INTS15, CSTF1, ZNF16, KCNK3, HAS2, MTERF1, RELT, ZNF281, LARP4B, KANSL2, CDC42EP3, WAC, ZNF146, NPIPA1, TBC1D10A, FZD2, DSEL, ZFP36L2, CDC34, PEX11A, IRS1, SLC25A44, EXOSC6, AXIN1, ARF6, ISL1, DKK1, BMP4, YAE1, NUFIP2, MAST3, C1orf35, BCAR1, GTF3C4, VASN, FOXC1, PKNOX1, ING2, CEP85L, METTL2A, ISL2, CDK17, LZTS2, MN1, ANKRD54, USP36, ADPRM, PALB2, SMG8, IRF2BPL, LIPT1, GRAMD1B, BFAR, C1orf216, ACTMAP, NAB2, RPP38, IRF2BP2, FHIP1B, ZNF567, RTL10, H4C1, MVK, NR2F2, INSIG1, ISCA2, AMIGO2, H2BC17, SNW1, PISD, KLF6, TMEM203, KIAA1586, DYRK3, TMEM139, CGAS, SMIM12, KLHL25, ZBTB7A, OTUD7B, ETV3, TFAP4, PPP1R10, TSEN54, PARS2, ZNF346, SAC3D1, HEXIM1, RAB42, PUM1, NAT10, JARID2, SLC46A1, CHD1, ZFYVE1, SEMA7A, CUL1, GJC1, CBX8, ADPRS, TPRA1, ST3GAL1, PHAF1, RTL6, KBTBD7, USP21, ZNF562, MED8, HMOX1, SIX5, B3GNT5, ATG16L1, CCDC121, ANKRD33B, ERRFI1, TOPORS, SGK1, EMSY, WDR74, RPP25, METTL13, ZNF555, SMCR8, BCL2L1, MBD3, AMOTL2, WBP1L, KIAA0232, LRRC47, ZNF490, UTP23, CHAC2, HDDC3, DIDO1, SCAND3, HES2, F3, MYCL, A4GALT, CIAO3, PUDP, UBL4A, MAP3K8, ZNF761, E4F1, MT-CYB, MRM3, ARHGEF3, ELF4, GTPBP2, CHST12, TGS1, TFIP11, PAGR1, HSPA1A, C2orf42, ADGRD1, TMEM187, CCDC97, FBXO46, NR2F1, TAF3, P2RY6, PRDM4, NHS, BRINP3, TNK1, ERMAP, PSD4, SNN, H4C2, TIMM29, TIMM9, SLC38A12, JMJD6, NOG, TFPT, CSTF2T, TTLL4, TMEM201, GCNT2, GPSM1, RBM7, SRRD, IBA57, KLF9, SETD1B, N4BP1, OPA3, AURKA
Column: 41467_2021_27471_MOESM9_ESM.xlsx-Fig_7b-c_Fig_S14a-b-Gene_name; 41467_2021_27471_MOESM5_ESM.xlsx-RNA-Seq-Gene_symbol
Caption: RNA spike-in controls. By assuming first-order decay kinetics and requesting a coefficient of determination (R**2**)  Supplementary Data 2

Genes (61): CEBPD, RHOB, SLC20A1, EDN1, SPRY2, BTG2, TGIF1, KLF4, ADAMTS1, MAP3K8, TNFSF9, VEGFA, NAB2, BCL10, RGS2, TBX3, CITED2, FBXO33, IRS2, NR4A1, PLK2, PRDM1, B3GNT5, BCL3, DUSP6, BMP2, ETS2, NUAK2, DUSP14, PHLDA1, ARID5B, UBC, FOSL2, SGK1, NEDD9, CD83, MYC, TNFAIP3, MCL1, ZFP36L2, RND3, ZFAND5, PTGER4, DUSP4, KLF6, BIRC3, ARL4D, PER1, TRIM13, NFKBIE, F3, CCN1, SIAH2, SKIL, SERTAD2, IFRD1, CBX4, TSC22D1, REL, CEBPB, DNAJB1
Column: 41467_2021_27471_MOESM9_ESM.xlsx-Fig_7e-Gene_name; 41467_2021_27471_MOESM6_ESM.xlsx-IEG_mRNAs-Gene_name
Caption: one hand, mRNAs associated with the m6A-binding protein YTHDF272 (Supplementary Fig. 14c, Supplementary Data **3**)  Supplementary Data 3

Genes (312): EPC1, THAP11, BRD1, TOB2, C14orf119, ZNF160, CD83, AXIN1, ADNP2, ZNF544, ASXL1, CDKN2B, KBTBD6, BAHD1, PPP1R26, RUNDC1, FBXO31, DOLK, GGA3, SMAD6, CPSF7, SGMS1, CHST12, FAM217B, RFWD3, ZBED4, NRF1, ANKRD33B, SLC35C1, FBXO34, PATZ1, ALG2, DLX1, SIN3A, VASN, CEBPZ, MACIR, H2BC5, TIMM22, ZNFX1, MGAT2, ABHD13, PHF23, ZMYND8, NAA30, FZR1, FHIP1B, CHST15, SACK1D, TSHZ1, DCBLD1, MSL1, KDM6A, HRCT1, NFIL3, TTI1, MSANTD4, PDE10A, C19orf44, EPOR, SACK1G, MTRFR, AP5B1, BAG5, CEBPB, PRMT2IP, LRFN4, CBX4, DIDO1, MTHFSD, ZNF121, ZNF317, CDC42EP2, SMG8, CDK13, ZSWIM1, AKAP10, GOLPH3, BTG2, FRAT2, CEBPG, NUP50, ZNF562, SLC61A1, CHD8, SIX4, FEN1, TENT5A, RAI1, TNFSF9, ARID5B, ST3GAL2, ZNRF3, PPRC1, CENPB, ZNF146, H2AC11, SPATA2, ARFGAP1, FBXO46, GTPBP2, FEM1B, ABL1, PMM2, HAPSTR1, ZC3H4, ZNF629, AMOTL2, MYC, FOXC1, ARHGAP21, B3GNT2, DYRK1A, ZCCHC3, RNF34, LENG9, ZNF507, CHST3, PPM1D, CRKL, RPP25, ZNF646, CSTF2T, ZNF136, SLC11A2, HPS6, SLC25A29, THUMPD1, TBC1D24, BAMBI, H4C8, P2RY6, KLHL26, SSH2, RAB40C, KAT6A, KIAA0513, FIGNL1, ISL2, BCOR, ADPRS, NUAK1, CYBC1, PCF11, ZNF764, FANCM, POLR3H, FOXK2, SPATA13, GRPEL2, GPBP1, LDLR, FOXO1, RBM38, ZNF217, TBX3, JUND, MED26, NHS, KLHL9, HOXC13, H2BC15, LCMT2, ZNF831, FOXF2, INTS5, GTF3C4, ZNF700, KLF4, ZNF778, AHDC1, FAM78A, FKBPL, HDHD3, TMEM11, ADO, YTHDF1, CHSY1, PIAS1, AMMECR1L, THAP7, LEMD3, PDP2, UQCC4, GJC1, SLC38A2, SETD1B, AMBRA1, C1orf74, CEBPA, GCC1, MID1IP1, ARF6, ITPRIP, CDC42EP4, NR2F2, ZNF776, TGIF2, IRF2BPL, MN1, HIVEP1, BCL7A, CYREN, PISD, KLF6, E2F3, SIX5, TICAM1, ZDHHC7, TXNDC11, TRAF4, KEAP1, H2AC6, LRRC8E, ASB13, RNF111, GAS1, DNAJC14, CANT1, FADD, BTN3A3, H2AX, ZNF324, NUP62, HSPA1B, FZD2, CSRNP2, TTPAL, DUSP4, NEU3, FJX1, ZNF841, KCTD2, MAD2L1BP, ZNF8, FEM1A, CDCA4, SIAH1, H1-2, KCTD20, ZHX3, PRDM4, GPR176, DUSP16, GRWD1, PHLPP2, PTRH2, IST1, NUFIP2, MEIS2, ZNF689, MRPL34, DIPK2A, HARBI1, BFAR, IRS2, FNIP1, ZBED8L, CENPO, SMAD7, FLCN, RHOV, SIRAL2, ZNF473, ALKBH4, ZNF761, RPUSD2, ETS2, VPS18, PHF20, MEPCE, ZNF550, ARMC7, RAB9A, GEMIN4, A4GALT, PHF12, TMEM186, CHD7, BCAR3, H3C4, CAMKK1, CHAMP1, DYRK2, H2AC13, IMP3, ZNF581, KANK1, PWWP2B, LRRC61, CBX2, SMCR8, ZNF319, DNAJB1, IL17RA, ZNF526, PAQR4, CSTF1, HOXC11, BCAR1, STK35, VCF1, GOSR1, WNT3, C6orf47, CCNT1, ZNF543, ZFP64, CXCR4, TCF20, TSC22D1, GPR37
Column: 41467_2021_27471_MOESM9_ESM.xlsx-Fig_S14c-Gene_name; 41467_2021_27471_MOESM6_ESM.xlsx-YTHDF2-bound_mRNAs-Gene_name
Caption: one hand, mRNAs associated with the m6A-binding protein YTHDF272 (Supplementary Fig. 14c, Supplementary Data **3**)  Supplementary Data 3

Genes (252): ZNF805, MB21D2, RBM38, CDR2, SENP8, DYRK1A, ZNF780B, KLHL15, ZNF845, KAT6A, GTF3C4, SMG8, TAF3, ZSWIM6, ETS2, ZNF28, CDKN2B, PAX9, KIF18A, GOLPH3, LENG1, JMJD6, MED6, FANCF, ASF1A, ZC3H4, ZIC2, ZNF181, ZIC5, OBI1, TSC22D1, USP38, MIER3, VCPIP1, CRKL, FJX1, E2F3, MACIR, UTP15, RGMB, ZNF230, PATZ1, SLC25A25, MSL1, ITPRIP, SNRK, BAG2, CSTF1, ZNF280C, N4BP2L2, RAPGEF2, RAB30, FOXE1, KLHL26, JUND, C17orf58, ZBTB6, ZNF507, RAPGEF6, ZNF800, DYRK2, BCOR, CEMIP2, SIX4, XBP1, FOXF2, BRD1, CTCF, HOXA5, ZNF543, TNRC6A, NUP42, ZMIZ1, CLK4, ASB7, TTC9C, TAF5, AKAP10, KLHL11, ZNF780A, ZNF436, ZNF227, ZNF134, FOXK2, ZFX, FOXC1, TFAP2A, ZBTB1, ZNF275, UTP3, IP6K2, CEBPB, ZNF503, LIN52, PPP1R10, ELF1, FNIP1, ZNF557, ZNF148, SETD5, HSPA1B, TSHZ1, CHSY1, ZNF26, HOXA13, ZNF180, ZNF703, HAPSTR1, INSIG1, TNFAIP3, SOX4, OTUD1, GATA6, LEMD3, RPP14, ZBTB39, ZNF566, METTL16, C3orf38, ZNF587, FBXO46, ZNF468, MYC, DUSP14, PALB2, BFAR, FASTKD3, TTPAL, ERCC6L, AMD1, NUP153, ZNF776, GAS1, YARS2, GRPEL2, MRPL17, SLC25A37, ZNF121, ASXL1, ADAMTS1, VEGFA, ST3GAL2, FBXO5, KIAA0232, GJC1, ZNF567, PHAF1, DIDO1, ASB6, ZBTB11, MINPP1, MTNAP1, NHSL1, PRDM4, LONRF1, RAD1, TENT5A, HOXB6, CSNK1G1, ZNF445, ZNF264, GPBP1, BIRC3, ZNF200, MGAT2, KBTBD6, TRIM4, ZSCAN29, DTWD1, HMGXB4, TOPORS, NET1, ZNF254, WEE1, KBTBD2, ZNF12, CEBPG, NKIRAS1, SIX1, ZNF260, CITED2, TMEM41A, ADO, ZNF24, FASTKD5, USP36, IRS2, CDK17, LRIG3, YTHDF1, ZNF770, AEN, FIGNL1, TIMM22, MID1IP1, ZNF292, FOXA1, ZBTB7A, SCAF4, LARP4B, NXT1, CCNE1, KBTBD8, IMP3, STC2, ADNP2, KLHL9, JMJD1C, DIPK2A, ZNF772, CDKN1B, ZUP1, TRPS1, ARID5B, SLC38A2, ZNRF3, TRAF6, RUNDC1, ZNF419, CSRNP2, MRPL50, LPCAT1, TRMT5, ZNF100, CCNT1, RSBN1L, NR2F1, RANBP6, TICAM1, NUFIP2, UBTD2, ZCCHC3, NUAK1, CPSF7, NRARP, IFRD1, RNF34, KLF6, BCL7A, ZMYND8, ZNF561, RBM12B, FEM1B, CBLL1, TBX3, TBC1D20, MSL2, ZNF7, PARD6B, ZNF146, FBXO33, TET2
Column: 41467_2021_27471_MOESM9_ESM.xlsx-Fig_S14d-Gene_name; 41467_2021_27471_MOESM6_ESM.xlsx-TTP-binding_site_3_UTR-Gene_name
Caption: one hand, mRNAs associated with the m6A-binding protein YTHDF272 (Supplementary Fig. 14c, Supplementary Data **3**)  Supplementary Data 3

Genes (191): ZFAND5, CANT1, WEE1, RNF169, BCOR, DUSP16, ZNF792, RFWD3, ZNF555, AKAP10, ZNF770, IGF2BP1, ING1, VCPIP1, MTMR3, TIMM8A, TP53RK, ELF1, MIER3, GOLPH3, ZNF800, ZFP30, SRRD, MINPP1, CDK17, CSNK1G1, GMEB2, NRARP, TNRC6C, ABHD13, ZNF627, CEBPA, NAA30, ZNF507, CDKN1B, MIDN, NR2F2, PKNOX1, ZNF714, GGA3, PIM3, FOXC1, MACIR, NPAT, ZFX, CTCF, ZNF230, SKIL, NUP153, NUP50, SSH2, CEBPG, ZFP82, ZNF292, PHLPP2, ZNF566, MRTFA, KBTBD6, MCL1, KLHL11, CCNT1, GRPEL2, DNAJB1, CBLL1, ZBTB1, STX3, ZNF527, PI4K2A, ZNF805, ZNRF3, PHF20, ZNF398, AEN, TRIM4, ADAMTS1, RNF139, GOSR1, ZNF557, MAP3K1, INSIG1, ASXL1, ATXN7L3, ZNF473, NHSL1, VEZF1, SART3, ZNF264, DIDO1, ADNP2, STK35, ZNF45, GATA6, BRD1, ZNF551, NANP, SLC25A25, KLHL15, ZNF776, PPP1R15B, SOCS6, GJC1, XBP1, ATXN7L3B, YTHDF1, MSL1, LNX2, ZNF700, RGMB, ASB7, NRIP1, POLD3, NKAPD1, IRS2, KIAA0232, SETD1B, DYRK1A, PLAGL2, ZSCAN29, FOXK2, ZBTB43, ZNF449, HMGXB4, NUFIP2, VCF1, ZBTB6, ZNF780A, RBM12B, UBTD2, ZNF100, ZNF614, ZBED4, FNIP1, GAS1, EIF5, MED9, N4BP1, HAPSTR1, TRIM32, TBC1D12, BAHD1, CRKL, ZBTB7A, PARD6B, ZNF260, ARID5B, DNAJC5, ZNF629, AMD1, TENT5A, CSTF1, ADO, MSL2, ZNF274, CPSF7, SLC38A2, KLF9, KLF3, IRF2BP2, EPC1, ZNF227, THUMPD1, ZNF180, SGMS1, FAM53C, SOX4, TRIM65, GTF3C4, KCTD20, OBI1, ZIC5, DYRK2, LEMD3, LARP4B, WTAP, FIGNL1, ZNF24, KICS2, TBC1D20, TRAF4, BFAR, FRAT2, SIX4, TTPAL, ZDHHC7, ZNF254, WAC, ZNF217, MFAP1, ZNF543, NRF1, KLF6
Column: 41467_2021_27471_MOESM9_ESM.xlsx-Fig_S14e-Gene_name; 41467_2021_27471_MOESM6_ESM.xlsx-Roquin-bound_mRNAs-Gene_name
Caption: one hand, mRNAs associated with the m6A-binding protein YTHDF272 (Supplementary Fig. 14c, Supplementary Data **3**)  Supplementary Data 3

Genes (445): MYH14, DMBT1, PSMD13, RPS18, KRT78, RAVER1, LCN1, OBI1, FASN, LRRN4, RPS6, XRCC6, ANXA1, XRCC5, CCT6A, PTS, SNRNP200, FUS, TAB2, HLA-DPB1, RPL8, AZGP1, ROCK1, PRRC2A, GTF2I, SEC13, RPS15, RPS21, CNOT6L, AIMP1, TRIM21, NME6, RPL14, JAK1, FLNC, TGM3, PSMB5, SNRPE, RPS8, RNF215, KRTAP16-1, USP15, GRIPAP1, S100A8, MCM2, ERC1, KRTAP11-1, MTCL1, MAP6, KRT17, CAP1, SSBP2, NCAPD2, SART3, KRT5, GOLIM4, HSPD1, SERPINB3, RBBP4, KPRP, KRT10, ALMS1, ZNF451, KRT85, RPS9, MYO1E, KRT36, DCD, PKP1, DHX38, CAT, BLTP1, VPS26A, SPIN3, FABP5, CNOT1, ATXN3, CORO1C, ERH, DLEC1, BOLL, CMBL, STK38, PSMC2, PSMD1, DNAH12, DSG1, SNRPD2, OTUD4, DSPP, KRT19, USHBP1, TRPS1, AACS, C1QBP, ALB, MCM7, RANBP2, SLC3A2, KPNA2, SMC4, AAR2, EIF3K, KRT86, RPS12, GRK4, MAPK6, PRPF31, NUP107, DNAJC13, JUP, FREM1, PPM1B, RPS28, ZC3H7A, UBAP2L, FLNA, GADD45GIP1, POLR2E, BCLAF1, XG, KRT31, SNRK, PPP4C, TTC28, KRT75, DNAJC1, AKAP8L, PPP1R13B, TAB3, CKAP5, PSMD11, RPL10, PLS3, KRT83, PSMB1, ZSWIM9, PSMB6, ATOH1, PSMA4, PRKDC, CNOT12, PSMC3, AHNAK, HSD17B10, SLC4A10, PIGR, EIF3L, SKIC8, NONO, TUBB3, S100A9, PC, PSMD4, RPL19, CAPZB, SBSN, DOCK7, GSC2, CNOT8, RUNX1, KRT81, PSMD3, TOB2, DCAF1, TIMM50, GET4, KRT8, TUBA1B, EIF3D, CALML5, FLG2, HNRNPH1, SNRPD3, DMD, EPRS1, PSMB3, EIF4B, RAPGEFL1, PUF60, CNOT10, EIF3G, VARS1, PFKFB2, CRYBG2, PSMD12, DDB1, CLNS1A, ACTBL2, ZNF343, DUS3L, CNOT9, CHD4, C5orf63, S100A3, RPS14, POU4F2, UCHL3, TUBA1C, TOR2A, PSMD7, AHNAK2, RACK1, CANX, CCT7, RRP1, KRT33A, PSMA5, KRT4, PSMD14, LYZ, RBM3, PSMA3, COPB1, LRRC15, PSMA2, ABLIM1, AMOT, RPS24, PCSK6, PREPL, MVP, SFPQ, CAPZA2, FMNL3, KRT1, MAP3K10, NPC1L1, COPS3, MEFV, RPS20, AKAP17A, CHRM4, CCT3, CPS1, MUC16, USP9X, CDC42BPB, SNX5, TXNDC9, EIF3I, CNOT6, DCAF4L1, DDX55, P4HB, NPM1, MAP4, KRT34, COPZ1, EIF3M, TMEM109, NEB, KRT9, EIF3E, MED13L, KRT13, LONP1, CIRBP, TJP2, NCOA4, SLC26A8, VSIG8, PRDX1, APOA4, BTG3, CNOT2, GPT, MAT2A, TRIM28, TUBA4A, CAPZA1, SYNE1, CFAP263, HSPH1, EVX1, CAD, ZNF415, ZNF292, KCTD2, MCM6, CTSG, PSMB2, LGALS1, WARS1, RPS7, STK38L, SPAG9, DSC1, TRMT10C, IVNS1ABP, RUVBL2, ZYX, CDK9, SCYL2, RBM6, PLEC, VPS72, POLR2G, POLR2A, RBBP7, TLR8, CCT8, GPR158, PSMD2, HADHB, FBXO28, POMGNT1, CNOT7, LMO7, MCM4, CNOT3, LGALS2, TUFM, SMC3, MYH13, KRT33B, COPB2, S100A2, USP7, ATP2A3, SPINDOC, ZMYM3, ALYREF, COPA, PIP, CLU, FRYL, DSE, FLG, THRAP3, KARS1, BAG2, ATP1A4, ZNF778, ACTR1A, SLC7A5, GUSB, YWHAG, YBX1, FOXP4, KRT32, DIABLO, KRT16, RPL13, ROCK2, PSMC5, PSMB4, PRMT5, KPNB1, CCAR1, KRT7, RPS19, PLSCR4, ACAP2, KIF11, KRT6A, COPE, PIWIL2, APOD, SYMPK, SLC25A3, EIF3F, RCN2, PSMC1, IPO8, BMP3, EEF1G, RPL12, KRT14, ARHGAP21, CALML3, HUWE1, CUL5, CNOT11, TAF4, KRT18, CCT4, PSMB7, GEMIN5, MME, IFI44, KATNAL2, PSMA6, DDX42, GLS2, KCTD5, HRNR, PRPF8, UCHL1, LCTL, RUVBL1, TUBGCP5, EEF1D, HAX1, SF1, LMNA, HSP90AB1, DDX3X, COPRS, UGP2, AFDN, SLPI, KRTAP26-1, MROH2B, PSMC4, KRT2, RPL4, ALCAM, NOS1, MYH9, MTA2, TNRC6B, SMCHD1, AQP4, WDR77, NCAM2, RANGAP1, DNAJA2, PFKFB3, RPS3, TCP1, PRPF19, RIOK1, RPS3A, LRPPRC, KRTAP4-3, P2RX6, MYH7, DYSF, RAD50, RAB3IL1, PSMD6, RPS17, PRMT1, KRT3, SNRPA, PLK1, KPNA7, CST1, RPS5, TACC3, TUBB6, NT5C2, CASP14, DOCK4
Column: 41467_2021_27471_MOESM4_ESM.xlsx-FST-NOT1_AP-MS-Gene_names
Caption: We then purified the complex by FLAG-based immunoprecipitation (IP) of FST-NOT**1**  Supplementary Data 1

Paper: PMC8660800
